Paper: PMC7506503
Source: Rummagene, which extracts columns of genes from supplementary tables. Genes are given as human symbols even where the study used another organism, and not in the table's order.

Column: v1.xml-Table_2-Unnamed_0
Genes (9): CYP1A2 CYP2A6 CYP2B6 CYP2C19 CYP2C8 CYP2C9 CYP2D6 CYP2E1 CYP3A4
